Paper: PMC7814360
Gene lists read by software from the paper's tables and supplementary files (Rummagene). Names were converted to human gene symbols, whatever the organism studied; row order is not kept.

Column: iovs-62-1-16.nxml--Receptor
Caption: regulating ATF2, docking score of 29 proteins with H-KI20 were calculated in MOE software (**Table**)  The Docking Scores of Peptide H-KI20 With 29 Upstream Proteins Regulating ATF2 Proteins, Including JNK2JNK2JNK3ERK1MAPK14MKK7MAPK11RAFMKK4CRKLJNK1MEK2PAK1PAK4GCKSRCERK2PAK3Hpk1MKK6Sos1RALRAC1Shc1CDC42Sos2MLK3ASK1Tak1MLK2
Genes (24): CDC42, CRKL, GCK, MAP2K2, MAP2K4, MAP2K6, MAP2K7, MAP3K10, MAP3K11, MAP3K5, MAPK1, MAPK10, MAPK11, MAPK14, MAPK3, MAPK8, MAPK9, PAK1, PAK3, PAK4, RAC1, RALA, SRC, ZHX2
